Gene lists read by software from the paper's tables and supplementary files (Rummagene). Names were converted to human gene symbols, whatever the organism studied; row order is not kept.

Genes (55): MMP2, EPOR, IGFALS, KITLG, FCGR3B, PROC, NNMT, CCL19, PIK3R1, THBS2, CD2, IGFBP5, PSMB3, IL6ST, HLA-E, S100A4, IGF1, IL10, IL1R1, IBSP, MYOC, RPS27A, RAD51C, IL12RB1, FN1, IL6, RSPO4, NRP1, VCAM1, PIK3CA, STAT3, SPON1, DSG1, RHOG, TFF1, MCTS1, CTNNB1, ADAMTSL2, PAPPA, UBE2A, TIMP1, EGFR, EFEMP1, RPL12, DCN, IGFBP1, JAK2, TGFB1, SEMA7A, IGFBP7, MUC16, TNFRSF1B, MSTN, NRG4, LILRB2
Column: 41467_2025_66763_MOESM2_ESM.xlsx-14-Unnamed_11

Paper: PMC12749766
